Gene lists read by software from the paper's tables and supplementary files (Rummagene). Names were converted to human gene symbols, whatever the organism studied; row order is not kept.

Genes (136): UPK1A KRT7 CTRC ASGR2 SLC22A2 VIL1 KRT6B SLC35D4 FFAR1 TFAP2A SFTPA2 BRI3BP ITIH1 KLK2 TRPV6 TAF3 ARHGEF33 NOX1 LPCAT1 TMPRSS2 PPP2R2B ASRGL1 GJB5 FBXO17 PLA2G2F XBP1 MCU APOB SFTPA1 CASR SFTA2 SERPINB4 EFHD1 MUC15 DAB2 BNC1 CCDC198 SYT11 GPM6B SOX17 RNF43 TSHR REEP2 KCNK15 INS GATA6 HHEX KRT6A KRT14 STEAP2 GATA3 APOC2 SNCG APLP2 CUZD1 ZBED2 CDH17 GPA33 VTN CDX2 KLHL14 FEZ1 TMEM140 HEPH SHCBP1L ASGR1 ICAM1 ZFP92 CENPW ZNF503 NPC2 PRLR TRPS1 TRABD2A STX18 GRHL3 UPK2 ROS1 NKX2-1 AMBP RASIP1 TARP GPR35 DAPK2 CNDP2 ZBTB7A SERPINB3 NKX3-1 CTRB1 CACNG7 TBC1D9 CDX1 PKP1 CTRB2 PPARG PSMC3IP IRX5 PROC GALNT14 CTNND2 DLX6 FOXL1 SLC3A1 LAMP3 PNLIPRP1 HOXB13 SFTPB NBPF15 SLC45A3 CTSB ADIRF KLK4 DLX5 KLK3 ZFPM1 GPR27 F2 PKD2 NAPSA QKI SLC28A1 SMC1B LMX1B BCAM LCN12 POU2F1 CCNJL HOXD4 WT1 SERPINA10 CDC42EP1 GNL3L SFN ARHGAP23 LRRC4B KRT5
Column: Table_2.xlsx-genes_from_100_cvs-CV1
Caption: sets validation, showing the robustness of the feature selection method based on Pearson correlation (**Supplementary Table S2**)  The gene sets from the cross validation phase and the occurrence in the final gene set  Click here for additional data file

Genes (134): CTSB NKX3-1 VTN LMX1B TRPS1 SLC3A1 CTRB1 SLC45A3 KLHL14 ICAM1 SLC22A2 PROC GJB5 MSX1 BNC1 TMEM140 DLX6 SFTA2 QKI KLK3 PNLIPRP1 GRHL3 GPM6B CHST4 FOXL1 LPCAT1 SNCG PIAS1 GALNT14 GPA33 ITIH1 KRT6B SERPINB3 PSMC3IP SLC35D4 TBX5 LRRC4B SYT11 CPNE4 PRAC2 ZBED2 PPARG VIL1 GNL3L STEAP2 ASGR2 NOX1 UPK2 ADIRF BRI3BP POU2F1 MUC15 KLK4 ROS1 CNDP2 RASIP1 CTNND2 F2 CDC42EP1 ZFPM1 SMC1B SHCBP1L LCN12 IRX5 CTRB2 SFTPA2 XBP1 PKP1 APLP2 KRT7 LAMP3 CDX2 CCDC198 ZBTB7A SFTPB ASRGL1 WT1 INS DAPK2 SERPINA10 CENPW ZFP92 CACNG7 TMPRSS2 DLX5 MCU CUZD1 SFN EFHD1 HEPH HOXB13 GATA6 HHEX NKX2-1 TRABD2A GPR35 FEZ1 PLA2G2F CASR PPP2R2B FBXO17 ASGR1 BCAM DAB2 KRT14 CCNJL HOXD4 ARHGAP23 APOC2 AMBP FFAR1 SOX17 KRT6A APOB NPC2 GPR27 REEP2 TFAP2A PRLR KCNK15 KLK2 ZNF503 NAPSA CDH17 SLC16A4 CDX1 STX18 GATA3 TSHR SERPINB4 EPS8L3 KRT5 TBC1D9 SLC28A1
Column: Table_2.xlsx-genes_from_100_cvs-CV2

Genes (134): ITIH1 PPP2R2B INS SERPINB4 GPM6B KRT5 CASR KLK3 DLX6 CENPW ICAM1 DLX5 KCNK15 MCU HEPH GPA33 HOXD4 EFHD1 SMC1B SFN SLC35D4 WT1 CCNJL ZBTB7A CTSB LCN12 CACNG7 CPA2 KLK4 NOX1 SYT11 PRLR KRT7 PNLIPRP1 KLHL14 SLC28A1 TMEM140 SLC3A1 PLA2G1B PIAS1 BCAM FEZ1 POU2F1 NAPSA TBC1D9 CCDC198 SLC45A3 LAMP3 STEAP2 SFTPB LPCAT1 KRT6B KLK2 NPC2 HOXB13 CDC42EP1 BNC1 SHCBP1L PRAC2 DAPK2 UPK1A HHEX MUC15 REEP2 RXRG RASIP1 STX18 SFTA2 PROC ARHGAP23 BAALC GPR27 GJB5 PLA2G2F IRX5 ASGR1 PKD2 SERPINB3 PKP1 GATA3 CDX1 TRPS1 FOXL1 ZNF503 CUZD1 SNCG PRAME PPARG LRRC4B KRT14 SOX17 APLP2 GATA6 ROS1 NKX3-1 TMPRSS2 TSHR UPK2 SFTPA1 ADIRF CDH17 LMX1B ZFP92 CNDP2 ASGR2 VIL1 F2 ZBED2 EPS8L3 GALNT14 QKI CTRB2 TFAP2A XBP1 APOC1 CDKN2A TRPV6 FBXO17 DAB2 KRT6A GPR35 XAGE1B GNL3L AMBP CTRB1 SLC22A2 CDX2 APOC2 VTN ASRGL1 SERPINA10 TRABD2A BRI3BP ZFPM1
Column: Table_2.xlsx-genes_from_100_cvs-CV3

Genes (135): MCU XBP1 PPP2R2B MUC15 TRPV6 NPC2 APOC2 TBC1D9 KRT14 CDX2 CCDC198 CTSB ROS1 SHCBP1L PRAME ZFPM1 DLX5 HEPH ARHGEF33 KLK4 FEZ1 GATA3 SFTA2 PPARG EPS8L3 FBXO17 TSHR HHEX GPM6B SLC45A3 LPCAT1 GPR35 KLK2 TFAP2A SERPINB3 ASGR1 HOXD4 CCNJL PRSS3 REEP2 CACNG7 KRT5 TARP KCNK15 SERPINA10 KRT7 IRX5 SLC22A2 EPHX3 VTN RAI14 PKP1 CDC42EP1 ITIH1 SFN VIL1 CTRB2 CTNND2 SYT11 SMC1B CASR NKX2-1 NOX1 PNLIPRP1 GNL3L STX18 GPR27 NAPSA BRI3BP KLK3 GRHL3 GALNT14 NKX3-1 CTRB1 CENPW INS CNDP2 CTRC PRLR DLX6 SNCG ZFP92 ICAM1 TMPRSS2 GPM6A HOXB13 ZBTB7A SOX17 BCAM ASRGL1 APOB SFTPB POU2F1 TMEM140 PROC TRPS1 CDH17 UPK1A SERPINB4 BNC1 SFTPA1 TRABD2A GCG KLHL14 GPA33 RASIP1 GJB5 ADIRF ZNF503 SLC35D4 LMX1B SLC3A1 F2 TAF3 DAB2 LCN12 ZBED2 STEAP2 CDX1 UPK2 LAMP3 ASGR2 EFHD1 WT1 SLC28A1 PLA2G2F KRT6B LRRC4B GATA6 DAPK2 FOXL1 AMBP SLC37A4 APLP2 KRT6A
Column: Table_2.xlsx-genes_from_100_cvs-CV4

Genes (133): CTNND2 NKX2-1 CHST4 PPARG DAPK2 CENPW GALNT14 ZNF503 REEP2 F2 HEPH ZFPM1 UPK1A TBC1D9 MSX1 KRT5 GPR35 NAPSA LCN12 PRLR CDX2 FOXL1 PPP2R2B PKP1 NOX1 APOH GJB5 ITIH1 HHEX PRSS3 SLC3A1 ZFP92 LAMP3 HOXD4 CTRB2 CCNJL ROS1 LRRC4B AMBP KLHL14 ZNF552 GNL3L CDH17 APLP2 CASR NPC2 BRI3BP STEAP2 DLX6 EPS8L3 CNDP2 NKX3-1 ICAM1 SFN PLA2G2F TRPS1 SFTA2 GATA3 SFTPA1 TMPRSS2 PROC XAGE1B SFTPB KLK2 VTN SLC35D4 TMEM140 BAALC RBM38 SHCBP1L INS CACNG7 TAF3 XBP1 ASGR1 SERPINA10 GRHL3 DAB2 KLK3 CTRB1 GATA6 BNC1 SLC22A2 GPR27 GPA33 FBXO17 KRT7 SLC28A1 SERPINB4 UPK2 SYT11 CCDC198 TSHR EFHD1 DLX5 LPCAT1 LMX1B ZBTB7A KCNK15 ADIRF MCU PRAC1 FEZ1 SLC45A3 GPM6B ASGR2 MUC15 PIAS1 WT1 CUZD1 VIL1 TRABD2A PNLIPRP1 ASRGL1 SERPINB3 KRT6A SOX17 CTSB SMC1B IRX5 HOXB13 PKD2 APOC2 ZBED2 STX18 SNCG POU2F1 PSMC3IP RASIP1 KRT14 CDX1 PRAC2 KLK4
Column: Table_2.xlsx-genes_from_100_cvs-CV5

Genes (135): SMC1B PNLIPRP1 CUZD1 PSMC3IP KLK4 SLC35D4 PPP2R2B KRT5 EFHD1 SNCG PIAS1 ARHGEF33 MSX1 TRPV6 VIL1 GATA6 SFTPD SERPINA10 HOXB13 GPR27 BRI3BP CTRB2 SLC28A1 CTRB1 ASGR2 DLX5 LRRC4B GNL3L DAB2 ITIH1 PPARG GJB5 TRABD2A CTRC NKX3-1 REEP2 ZBTB7A ASRGL1 NPC2 CDX2 APOB PKD2 TMPRSS2 HOXD4 IRX5 TMEM140 CCDC198 NKX2-1 FBXO17 UPK1A SOX17 ASGR1 HMGB3 NAPSA GATA3 NOX1 TRPS1 CASR XBP1 KRT7 CDH17 INS VTN WT1 FOXL1 SFN AMBP SLC3A1 SLC45A3 FFAR1 CDC42EP1 ARHGAP23 CDX1 POU2F1 TBC1D9 CNDP2 GPR35 ZBED2 BNC1 GPA33 SFTPB APLP2 BCAM KLK3 LMX1B PROC ZFPM1 MCU BAALC ICAM1 PRAC2 GALNT14 EPS8L3 DLX6 ROS1 KLK2 KCNK15 LAMP3 KLHL14 FEZ1 HEPH CACNG7 PLA2G2F TFAP2A LCN12 APOC2 ZNF503 SFTA2 STX18 SYT11 SHCBP1L SERPINB4 KRT6A RASIP1 F2 MUC15 HHEX CTSB LPCAT1 TSHR SLC22A2 ZFP92 KRT6B GPM6B DAPK2 PRLR ADIRF CTNND2 UPK2 KRT14 STEAP2 PKP1 GRHL3 SERPINB3 CCNJL
Column: Table_2.xlsx-genes_from_100_cvs-CV6

Genes (134): ROS1 GRHL3 BNC1 GJB5 KLHL14 ICAM1 INS CCDC198 SFN KRT5 FBXO17 ADIRF CCNJL DLX5 HEPH ARHGAP24 ZFPM1 CACNG7 LMX1B GALNT14 KRT6B SERPINB3 SOX17 GATA3 RNF43 SLC35D4 DAB2 GNL3L SFTA2 NKX2-1 CNDP2 TSHR CDX2 REEP2 APLP2 TAF3 BAALC GPR35 UPK1A SLC22A2 CDC42EP1 NKX3-1 SERPINA10 FOXL1 KCNK15 KRT14 TRABD2A CTSB POU2F1 NPC2 RASIP1 ASGR2 CUZD1 CTRB2 DLX6 SNCG PRSS3 GATA6 PLA2G2F KRT6A NAPSA LRRC4B ASGR1 BCAM SMC1B F2 SHCBP1L KLK2 ZBTB7A NOX1 VTN CDH17 GPA33 CTNND2 STX18 KCNK16 TRPS1 TMEM140 KLK4 CDX1 SLC3A1 STEAP2 CASR TFAP2A EPHX3 GPM6B HOXD4 WT1 BRI3BP ZFP92 IRX5 HHEX ASRGL1 SFTPA1 ITIH1 TBX4 CTRB1 SYT11 XBP1 SLC45A3 LCN12 ARHGAP23 LAMP3 CENPW GPR27 PNLIPRP1 PROC FEZ1 APOC2 PKP1 DAPK2 SFTPB PPP2R2B LPCAT1 KLK3 PRAC2 PIAS1 BTBD16 PRLR AMBP VIL1 HOXB13 EFHD1 TARP UPK2 ZBED2 APOB TMPRSS2 PPARG MUC15 SERPINB4 SLC28A1 TBC1D9 ZNF503
Column: Table_2.xlsx-genes_from_100_cvs-CV7

Genes (134): SERPINA10 REEP2 RUBCNL QKI APOC2 SLC28A1 ASRGL1 ARHGAP24 KRT7 UPK2 TARP PROC GPR27 KLHL14 HOXB13 ASGR2 CDH17 FEZ1 MCU ITIH1 LRRC4B TSHR CDX1 SFTA2 ZBTB7A SYT11 KRT6A BCAM SLC35D4 GRHL3 LCN12 KCNK15 ADIRF BRI3BP KRT14 PNLIPRP1 GPA33 MSX1 TRABD2A PLA2G2F TFAP2A SFN DAB2 SERPINB4 FFAR1 SERPINB3 APLP2 NPC2 KRT5 SOX17 TBC1D9 XBP1 INS HHEX NOX1 CUZD1 NKX3-1 LAMP3 SNCG RASIP1 SFTPB ICAM1 APOH TAF3 CCNJL GNL3L SLC22A2 EPHX3 GATA3 GJB5 EFHD1 NAPSA CENPW FOXL1 UPK1A PPARG DAPK2 ZFPM1 PPP2R2B TMPRSS2 KLK4 TMEM140 SLC3A1 KRT6B FBXO17 PRAC2 F2 AMBP VIL1 PKP1 KLK3 DLX6 ROS1 BNC1 DLX5 VTN ZFP92 BAALC GPR35 ASGR1 GPM6B TRPS1 PRLR GATA6 KLK2 CDX2 CACNG7 HEPH LPCAT1 SFTPA1 STEAP2 NKX2-1 CASR SLC45A3 CTRB2 IRX5 CCDC198 ZBED2 SHCBP1L STX18 HOXD4 SFTPA2 CTSB MUC15 ZNF503 LMX1B POU2F1 WT1 CNDP2 GALNT14 CTRB1 SMC1B NFATC2 ARHGAP23
Column: Table_2.xlsx-genes_from_100_cvs-CV8

Genes (134): TBC1D9 VIL1 RBM38 HOXD4 KLHL14 F2 KRT5 SLC22A2 CTRB1 ZFP92 TFAP2A SLC45A3 PSMC3IP ASGR1 REEP2 CTRB2 CCDC198 KLK3 LRRC4B PPARG EFHD1 SFTPD RUBCNL SERPINA10 ZNF503 FOXL1 SHCBP1L LCN12 NFATC2 PRAME NOX1 CDKN2A GATA6 TMEM140 SOX17 CACNG7 BRI3BP AMBP KCNK15 GATA3 CCNJL GPM6A SFTPB VTN DAB2 GPR35 SNCG NKX2-1 KRT6A MUC15 ZBED2 ITIH1 HEPH CDX2 SLC28A1 TMPRSS2 DAPK2 LPCAT1 SMC1B HHEX RDH11 GNL3L FFAR1 PKD2 RASIP1 CASR PIAS1 ASRGL1 KRT6B WT1 PNLIPRP1 BNC1 XBP1 ZBTB7A APOB CDX1 IRX5 APOC2 GPA33 DLX5 SLC3A1 NKX3-1 TSHR SFTPA1 ADIRF NAPSA PROC LMX1B STX18 SERPINB4 KLK2 ROS1 SERPINB3 ASGR2 PKP1 CNDP2 DLX6 UPK2 CDH17 POU2F1 INS PLA2G2F SLC35D4 GJB5 STEAP2 PRLR GPM6B KLK4 ICAM1 PPP2R2B QKI NPC2 PRAC2 KRT7 FBXO17 HOXB13 GPR27 SFN APLP2 UPK1A TRABD2A CTRC FEZ1 LAMP3 TRPS1 SYT11 CTSB CDC42EP1 ZFPM1 CUZD1 KRT14 SFTA2 GRHL3 GALNT14
Column: Table_2.xlsx-genes_from_100_cvs-CV9

Genes (134): LRRC4B NBPF15 ZFP92 SLC28A1 SFTPA1 PROC ZBED2 KCNK15 APLP2 F2 NPC2 XBP1 POU2F1 STX18 EPS8L3 NKX2-1 HHEX SLC35D4 REEP2 BNC1 RASIP1 ASGR2 SERPINB3 CTRB2 GPR27 TSHR ASRGL1 KLK2 CCDC198 PRLR GALNT14 GATA3 SERPINB4 LPCAT1 INS BRI3BP DAB2 CDH17 CTRB1 APOB FBXO17 BCAM ICAM1 BAALC CDX2 SHCBP1L NOX1 HOXD4 WT1 CASR PKP1 UPK2 SERPINA10 PIAS1 TMPRSS2 GATA6 SLC16A4 CDX1 CTNND2 PLA2G2F SFTA2 PNLIPRP1 ASGR1 PPARG LCN12 KLK4 TMEM140 FFAR1 SLC45A3 UPK1A AMBP MCU KRT14 SMC1B LMX1B APOC2 ROS1 ZNF503 HOXB13 CACNG7 KRT5 CHST4 CDC42EP1 KRT6A ZBTB7A MUC15 VTN SFTPA2 PPP2R2B STEAP2 SLC3A1 DAPK2 PRAC2 TBC1D9 ITIH1 DLX5 SLC22A2 TRPV6 FOXL1 GNL3L KLHL14 CENPW SNCG FEZ1 DLX6 NAPSA ARHGEF33 VIL1 LAMP3 HEPH SOX17 GPM6B SFTPB TRABD2A KLK3 KRT6B TRPS1 SYT11 IRX5 PRSS3 SFN ZFPM1 ADIRF GJB5 CNDP2 EFHD1 KRT7 NKX3-1 ZNF552 GPA33 GPR35 GRHL3 CTSB RAI14
Column: Table_2.xlsx-genes_from_100_cvs-CV10

Genes (133): GNL3L POU2F1 BRI3BP TBC1D9 SFTA2 GPR27 CHST4 PNLIPRP1 VTN CCDC198 EFHD1 GATA6 APLP2 KLK2 MCU DLX6 WT1 NPC2 INS UPK1A TMPRSS2 PLA2G2F XBP1 LOC728392 SNCG CUZD1 CTRB2 SLC22A2 DLX5 ARHGAP23 BCAM NKX3-1 SYT11 SOX17 PSMC3IP CCNJL NFATC2 CDX2 SFTPB MUC15 ICAM1 CDX1 FFAR1 ZNF503 CASR ZFP92 FEZ1 HEPH RNF43 LRRC4B FBXO17 TMEM140 KLK4 SLC35D4 ADIRF GRHL3 GALNT14 KRT5 CNDP2 SFTPA1 ZBTB7A CDH17 RASIP1 TSHR LPCAT1 ARHGEF33 CTRB1 SMC1B SLC45A3 PRAC2 LMX1B SLC37A4 KLHL14 BNC1 ITIH1 SERPINA10 ROS1 TRABD2A ASGR1 PPP2R2B KCNK15 PKP1 PRLR KLK3 STX18 APOB ZBED2 GPR35 IRX5 LCN12 REEP2 TRPV6 F2 HOXD4 TFAP2A NAPSA DAPK2 SFN DAB2 NOX1 VIL1 HHEX NKX2-1 PPARG CTSB GJB5 FOXL1 UPK2 SFTPA2 SERPINB3 KRT14 KRT6B GPA33 GPM6B PROC ASRGL1 AMBP GATA3 APOC2 STEAP2 CDC42EP1 BAALC ASGR2 CACNG7 LAMP3 SLC28A1 SERPINB4 HOXB13 SLC3A1 ZFPM1 KRT6A TRPS1 SHCBP1L
Column: Table_2.xlsx-genes_from_100_cvs-CV11

Genes (135): GALNT14 PIM1 SLC45A3 EPS8L3 MUC15 CNDP2 CTSB KLK3 SERPINB4 KLK2 STEAP2 KRT7 GPM6B BRI3BP ZBTB7A LCN12 HHEX CASR PRSS3 GATA3 ADIRF CHST4 HOXB13 HEPH NKX2-1 SMC1B KCNK15 CDH17 ICAM1 QKI VTN GRHL3 GPR27 CCNJL PKP1 TRPV6 TMEM140 SFTPA1 SHCBP1L ZFPM1 KLHL14 APOB TARP ZNF503 GNL3L SFN KLK4 WT1 ROS1 CDKN2A SERPINA10 HOXD4 FFAR1 BCAM PNLIPRP1 AMBP PROC KRT14 LMX1B SFTPB TMPRSS2 NKX3-1 ASRGL1 LPCAT1 SERPINB3 DAB2 TBC1D9 LAMP3 CDX2 KRT5 FEZ1 IRX5 TAF3 SNCG LRRC4B GATA6 CTRB2 GJB5 TRABD2A NOX1 PRLR SLC28A1 ASGR1 GPR35 EFHD1 PKD2 F2 ZBED2 PLA2G2F PPARG ZFP92 XAGE1B RASIP1 ASGR2 SOX17 BNC1 DAPK2 TSHR NAPSA CACNG7 SLC35D4 SLC22A2 CENPW KRT6A POU2F1 DLX5 APLP2 REEP2 PIAS1 XBP1 CTRB1 SLC3A1 PPP2R2B NBPF15 KRT6B BAALC CDX1 INS APOC2 FBXO17 SFTA2 ITIH1 TRPS1 SYT11 GPA33 VIL1 CCDC198 FOXL1 UPK2 STX18 TFAP2A CDC42EP1 SNX31 NPC2 DLX6
Column: Table_2.xlsx-genes_from_100_cvs-CV12

Genes (133): HHEX PPP2R2B NAPSA CDX1 BNC1 CASR PKP1 CDX2 TMEM140 APLP2 GPR35 MUC15 GNL3L KRT5 CTRB2 SMC1B CPA2 NKX3-1 ITIH1 KLHL14 BRI3BP GATA3 LRRC4B GPM6B INS TMPRSS2 CENPW APOC2 PRLR CCDC198 PNLIPRP1 ADIRF NPC2 LCN12 KRT7 KLK3 PLA2G1B IRX5 DLX5 STEAP2 GALNT14 PRAME ARHGAP23 ICAM1 SNCG TSHR SFTPA1 LPCAT1 KRT14 POU2F1 TRABD2A VTN TBC1D9 ZBTB7A SFTA2 CDH17 HEPH CPNE4 GPR27 FEZ1 LAMP3 ROS1 DLX6 XBP1 PRAC2 MCU ASGR2 FOXL1 ZNF503 SLC35D4 F2 DAPK2 CTNND2 CNDP2 EFHD1 NOX1 CCNJL TAF3 SYT11 RASIP1 GATA6 FFAR1 UPK1A ASRGL1 SERPINA10 STX18 CTSB SERPINB4 CACNG7 SHCBP1L AMBP REEP2 SFN HOXB13 GJB5 WT1 APOH CDC42EP1 KLK2 TRPS1 PLA2G2F CTRB1 KLK4 SOX17 ZFPM1 SLC3A1 QKI NKX2-1 FBXO17 SERPINB3 GPA33 ASGR1 TFAP2A UPK2 RHOV ZFP92 PPARG LMX1B EPS8L3 SFTPA2 KCNK15 SFTPB KRT6A SLC28A1 ZBED2 DAB2 BCAM SLC22A2 HOXD4 PKD2 VIL1 PROC SLC45A3
Column: Table_2.xlsx-genes_from_100_cvs-CV13

Genes (133): GPR27 SFTPA1 LCN12 UPK2 LAMP3 PRAME GALNT14 SLC3A1 KLHL14 BAALC SFTA2 IRX5 CDH17 ICAM1 PRAC2 ZFPM1 REEP2 XBP1 CTRB2 CCDC198 SNCG ZBED2 PRLR HOXB13 HEPH PNLIPRP1 SLC22A2 LPCAT1 PPP2R2B EFHD1 ADIRF GATA3 VTN APOC2 NKX3-1 CNDP2 EPS8L3 GRHL3 APOB TRPS1 PPARG TMEM140 DAB2 MUC15 CACNG7 GATA6 PLA2G2F SFTPB TBC1D9 BCAM FBXO17 FOXL1 DAPK2 APLP2 TRPV6 KRT7 ZBTB7A NFATC2 ZNF503 PROC KRT6A TFAP2A ASRGL1 CTNND2 INS TMPRSS2 GNL3L CTRB1 NAPSA NPC2 ASGR1 HHEX SYT11 PIAS1 GPM6B ROS1 KLK4 STEAP2 BRI3BP DLX5 GJB5 TSHR PKD2 KRT6B ARHGEF33 UPK1A KRT14 SLC45A3 HOXD4 ITIH1 PKP1 CDX2 KRT5 SFTPA2 GPA33 CTSB TAF3 CDX1 VIL1 KLK3 NKX2-1 CCNJL SLC35D4 FEZ1 POU2F1 SERPINB3 TRABD2A ASGR2 F2 WT1 SERPINB4 SMC1B CASR ZFP92 LRRC4B PSMC3IP DLX6 KLK2 CUZD1 SOX17 SERPINA10 BNC1 SHCBP1L RASIP1 PRSS3 SFN GPR35 NOX1 STX18 SLC28A1 AMBP LMX1B KCNK15
Column: Table_2.xlsx-genes_from_100_cvs-CV14

Genes (134): ZBTB7A VIL1 NKX3-1 EPS8L3 NOX1 GJB5 PNLIPRP1 SLC45A3 CASR CHST4 MUC15 INS SFTPB FFAR1 KLK3 PRAC2 CTSB HOXD4 STX18 NKX2-1 TRPS1 KLK4 SERPINB3 POU2F1 GATA3 KRT7 LMX1B CDX2 GNL3L TRABD2A SLC22A2 CTRB1 KRT6A DLX6 KRT14 SOX17 CDH17 LPCAT1 EFHD1 PLA2G2F DAPK2 FOXL1 APOB FBXO17 SERPINA10 CCNJL CDX1 DLX5 DAB2 ADIRF ASGR1 BAALC ROS1 CACNG7 UPK2 ASGR2 NAPSA GATA6 ZFPM1 GPA33 ASRGL1 TSHR PKD2 SFTA2 ICAM1 LCN12 IRX5 SLC35D4 KRT6B KLHL14 TMPRSS2 NFATC2 BCAM SLC28A1 VTN TMEM140 GALNT14 ITIH1 ZNF503 RDH11 CNDP2 SFN ZBED2 PROC SNCG LAMP3 MCU BNC1 GPM6B LRRC4B SERPINB4 SLC3A1 ZFP92 PSMC3IP GRHL3 SHCBP1L QKI F2 TFAP2A SFTPA1 PKP1 NPC2 RASIP1 GPR27 FEZ1 TBC1D9 PPP2R2B GCG UPK1A HEPH RHOV SYT11 PRLR SMC1B GPR35 KCNK15 APOC2 WT1 CDC42EP1 KRT5 APLP2 XAGE1B HHEX AMBP BRI3BP KLK2 REEP2 STEAP2 HOXB13 XBP1 MSX1 CTRB2 CCDC198 PPARG
Column: Table_2.xlsx-genes_from_100_cvs-CV15

Genes (134): BNC1 POU2F1 SLC28A1 PPP2R2B ITIH1 STX18 VIL1 SERPINB4 PKP1 VTN KRT5 KLK3 HOXB13 ZFPM1 KRT14 ZNF503 BTBD16 PPARG DAB2 ASGR2 RHOV MCU AMBP SLC35D4 PROC HHEX TBC1D9 GPR27 APOC2 STEAP2 GNL3L ZFP92 PNLIPRP1 TMEM140 GJB5 SFTPB UPK2 ADIRF CDX2 TRABD2A GATA3 PRSS3 RASIP1 FEZ1 SFN SOX17 GPR35 NBPF15 UPK1A PLA2G2F TARP ASRGL1 FBXO17 IRX5 FOXL1 XBP1 INS CHST4 KLHL14 KLK4 LRRC4B CYSTM1 SFTA2 F2 SYT11 NOX1 BRI3BP REEP2 KRT6A ICAM1 RUBCNL KLK2 CDC42EP1 EFHD1 DAPK2 GRHL3 NKX2-1 GPA33 ZBTB7A SFTPA2 DLX6 CENPW ROS1 HEPH TSHR TFAP2A CACNG7 CCNJL ASGR1 SMC1B APLP2 GATA6 CTRB2 CDX1 WT1 TMPRSS2 SFTPA1 NAPSA NKX3-1 CERS3 CCDC198 MUC15 PKD2 SERPINB3 SLC22A2 GPM6B CTSB LMX1B CASR HOXD4 LAMP3 SERPINA10 BCAM SHCBP1L GALNT14 KCNK15 DLX5 APOB SNCG GPM6A LCN12 CTRB1 FFAR1 SLC3A1 TRPS1 PRLR PRAC2 QKI CDH17 NPC2 ZBED2 LPCAT1 SLC45A3 CNDP2
Column: Table_2.xlsx-genes_from_100_cvs-CV16

Genes (135): GPR27 DAPK2 SHCBP1L SLC35D4 TMPRSS2 ASRGL1 SLC22A2 CENPW ZBED2 EFHD1 GPM6B ICAM1 INS BRI3BP PIAS1 APOB CCNJL QKI KRT6A SLC3A1 LRRC4B ASGR2 TBX5 BCAM HEPH CDX2 CASR VIL1 LMX1B SFTA2 KRT6B LAMP3 PROC NFATC2 XBP1 PRLR MSX1 PRSS3 FEZ1 SMC1B FOXL1 CTRB1 ADIRF LCN12 UPK1A REEP2 CDX1 SLC28A1 MCU GATA3 BNC1 ARHGEF33 MUC15 KRT7 WT1 NOX1 SERPINB3 TSHR TBC1D9 KLK4 PPARG EPHX3 SFTPB NKX3-1 PPP2R2B DAB2 CTRC GJB5 KCNK15 FBXO17 APOC2 KRT5 ARHGAP23 SOX17 NAPSA GNL3L EPS8L3 CUZD1 SFN SERPINB4 CTSB PNLIPRP1 VTN GRHL3 SNCG GPR35 GATA6 CTRB2 HHEX NKX2-1 ZFP92 AMBP ROS1 ITIH1 ASGR1 DLX5 LPCAT1 HOXB13 TMEM140 KLK3 STX18 DLX6 F2 UPK2 ZFPM1 PRAC2 CNDP2 SLC16A4 GALNT14 TRABD2A CDH17 PLA2G2F ZBTB7A ZNF503 APLP2 NPC2 PKP1 SLC45A3 TRPV6 POU2F1 KRT14 KLHL14 HMGB3 TRPS1 BAALC IRX5 TFAP2A CCDC198 STEAP2 GPA33 SERPINA10 SYT11 HOXD4 KLK2 CACNG7
Column: Table_2.xlsx-genes_from_100_cvs-CV17

Genes (133): HEPH ASGR2 ZNF552 KRT6B KLHL14 KCNK15 NKX2-1 SLC35D4 ITIH1 QKI PROC F2 KRT5 GALNT14 BNC1 NKX3-1 INS LMX1B PSMC3IP POU2F1 CTRB1 CACNG7 CENPW SFTPB DLX6 CDX1 PKP1 NOX1 GPA33 CDX2 RAI14 KRT7 FOXL1 GJB5 PNLIPRP1 VTN CTRB2 GPR35 SLC22A2 SHCBP1L BCAM SOX17 RASIP1 IRX5 SYT11 FBXO17 CDC42EP1 CCNJL STX18 PLA2G2F TBC1D9 HHEX PKD2 KRT14 SLC3A1 TSHR SERPINB3 TRABD2A KLK3 MUC15 HOXD4 KLK2 SFTPA1 GATA3 EFHD1 SLC28A1 LAMP3 KLK4 ZBED2 ZFPM1 NAPSA DAPK2 SFTA2 REEP2 TMEM140 FFAR1 VIL1 CTSB SERPINA10 APOC2 RUBCNL LRRC4B TRPV6 STEAP2 KRT6A XBP1 GNL3L FEZ1 WT1 PRAC2 SMC1B ZFP92 ICAM1 GATA6 CELA2B PPP2R2B ZBTB7A DLX5 TRPS1 HOXB13 ZNF503 ASGR1 CASR UPK1A TMPRSS2 SERPINB4 SLC45A3 APLP2 DAB2 GPR27 CUZD1 ASRGL1 ADIRF APOC1 ROS1 GPM6B AMBP PPARG BAALC NPC2 UPK2 SFN PRLR BRI3BP LCN12 CDH17 MCU CNDP2 GRHL3 SNCG PIAS1 LPCAT1 CCDC198
Column: Table_2.xlsx-genes_from_100_cvs-CV18

Genes (133): TRABD2A CCDC198 HEPH GPM6B ZBED2 ASRGL1 TFAP2A ASGR1 ARHGAP23 XBP1 LAMP3 GPR27 SFTPA1 TMPRSS2 NOX1 PKP1 CDX2 F2 SFTPB FEZ1 SFTPD ZFP92 KRT5 VIL1 SFN CDX1 KLHL14 LCN12 RUBCNL APOC2 SERPINB3 PRSS3 BRI3BP KRT14 SLC45A3 APOH APLP2 FBXO17 ADIRF SOX17 EFHD1 MUC15 GJB5 REEP2 ZNF503 LMX1B TARP CNDP2 PPARG GPR35 CTRB1 NPC2 AMBP CCNJL GRHL3 STX18 KLK3 ZBTB7A GALNT14 CHST4 SHCBP1L NKX3-1 HOXD4 TSHR BCAM HHEX SERPINB4 KRT7 STEAP2 INS TMEM140 SLC35D4 POU2F1 GNL3L TRPS1 GATA3 SLC28A1 ICAM1 PIAS1 ARHGEF33 NKX2-1 FFAR1 CDH17 SLC22A2 NFATC2 NBPF15 GATA6 KRT6B TBC1D9 ASGR2 SFTA2 RASIP1 KLK4 KRT6A DLX6 NAPSA PLA2G2F ZFPM1 CACNG7 SMC1B CENPW PROC ROS1 CTSB ITIH1 UPK2 LPCAT1 PRLR PKD2 BNC1 GPA33 GPM6A DAPK2 WT1 KLK2 SYT11 PRAC2 IRX5 PPP2R2B LRRC4B SNCG CTNND2 SERPINA10 SLC3A1 DLX5 DAB2 FOXL1 CTRB2 KCNK15 CASR PNLIPRP1 VTN HOXB13
Column: Table_2.xlsx-genes_from_100_cvs-CV19

Genes (135): POU2F1 TRPS1 PLA2G2F ZBED2 QKI CCDC198 CACNG7 APLP2 SERPINB4 NOX1 SLC22A2 CTSB DAB2 BRI3BP ZFP92 LPCAT1 SLC45A3 HOXD4 NPC2 NKX2-1 WT1 KRT5 NAPSA HEPH NKX3-1 CTRB1 GALNT14 GPM6A SLC35D4 CDH17 SLC16A4 SOX17 KCNK16 PPP2R2B PPARG TMPRSS2 FEZ1 SFTPA1 KLK2 SFN KLK4 NFATC2 VIL1 INS CNDP2 BNC1 GNL3L LRRC4B KRT7 RASIP1 F2 ZFPM1 STX18 SHCBP1L DAPK2 CASR VTN MCU GPM6B SFTA2 KRT6A GRHL3 ROS1 PRLR CUZD1 SLC3A1 FBXO17 XBP1 PRAC2 GATA6 SERPINB3 LMX1B EFHD1 PSMC3IP UPK1A LCN12 TRABD2A GPR35 TFAP2A SFTPB HOXB13 ICAM1 PKP1 ZNF503 GJB5 ASRGL1 PROC APOC2 FOXL1 SMC1B KLHL14 DLX5 KRT14 PRSS3 SERPINA10 SFTPD TSHR MUC15 REEP2 CDX1 TBC1D9 ITIH1 BCAM UPK2 GPA33 AMBP SLC28A1 CTRB2 RUBCNL GPR27 KRT6B STEAP2 ASGR1 KLK3 HHEX CDX2 TARP SYT11 TAF3 ADIRF SNCG PNLIPRP1 GATA3 KCNK15 DLX6 TBX5 ARHGAP23 ZBTB7A APOB LAMP3 IRX5 ASGR2 NBPF15 ARHGEF33 TMEM140
Column: Table_2.xlsx-genes_from_100_cvs-CV20

Genes (134): CTRB1 TMPRSS2 GPR27 SLC22A2 ROS1 DAPK2 ZBED2 LRRC4B SFN BNC1 FBXO17 RASIP1 ARHGAP23 BRI3BP NOX1 UPK2 KLHL14 SYT11 FEZ1 FFAR1 LAMP3 BAALC UPK1A PIAS1 LPCAT1 ZNF503 CUZD1 TRPS1 SERPINB3 SLC35D4 GNL3L POU2F1 KCNK15 KRT6A CTRB2 NKX2-1 SERPINB4 KRT14 ZFPM1 TBC1D9 KLK4 F2 GPM6B LCN12 SLC28A1 CCNJL ARHGEF33 STX18 VTN DLX5 GATA6 SFTA2 SLC45A3 PRLR CCDC198 CNDP2 ZFP92 ICAM1 TFAP2A SMC1B CDC42EP1 CDX1 KCNK16 KLK3 CENPW WT1 GJB5 TARP PROC TSHR HHEX NPC2 APLP2 GRHL3 BCAM HOXB13 HOXD4 CDH17 CASR NKX3-1 TMEM140 VIL1 APOB SNCG CTSB CACNG7 LMX1B DLX6 NAPSA SLC3A1 INS SERPINA10 KRT5 AMBP GPM6A HEPH FOXL1 ITIH1 STEAP2 PLA2G2F SHCBP1L GPR35 KRT6B SLC16A4 MUC15 PRAME GALNT14 ZBTB7A SOX17 PNLIPRP1 TRABD2A PKP1 GPA33 MCU REEP2 ASGR2 ASRGL1 SFTPA1 XBP1 EFHD1 CDX2 APOC2 IRX5 SFTPB KLK2 DAB2 PRAC2 GATA3 SFTPA2 PPARG RUBCNL ADIRF ASGR1 PPP2R2B
Column: Table_2.xlsx-genes_from_100_cvs-CV21

Genes (134): ZBED2 HOXB13 TRPV6 PKD2 GPM6B ASGR2 SNCG PROC EPS8L3 RASIP1 NKX3-1 ZFPM1 CACNG7 CNDP2 TSHR KRT6A GJB5 KLHL14 GALNT14 KLK4 BNC1 TRPS1 CCNJL CDX1 SLC28A1 EFHD1 SFN SLC35D4 XBP1 BCAM FFAR1 GRHL3 APOB NPC2 GPA33 CHST4 RAI14 SLC3A1 VIL1 CTRB1 KLK3 DLX5 PIAS1 HOXD4 CDC42EP1 CASR NOX1 KRT7 FOXL1 FBXO17 PKP1 POU2F1 NKX2-1 KRT5 PLA2G2F LAMP3 TMEM140 PRAC2 UPK1A SERPINA10 CDH17 NBPF15 CTSB ROS1 DAPK2 CCDC198 KRT6B SMC1B CTNND2 ASRGL1 DLX6 INS APLP2 ASGR1 WT1 GPR27 EPHX3 ADIRF LPCAT1 SYT11 KLK2 ZBTB7A BRI3BP KRT14 FEZ1 DAB2 HEPH CDX2 ITIH1 PPP2R2B PNLIPRP1 TRABD2A ICAM1 CTRB2 TBC1D9 TFAP2A GATA6 SERPINB3 SOX17 TMPRSS2 MUC15 APOC2 GNL3L SLC22A2 GPR35 ZNF503 SFTPA1 VTN HHEX AMBP SLC45A3 STX18 F2 GATA3 REEP2 CENPW LRRC4B LCN12 NAPSA STEAP2 BAALC UPK2 SERPINB4 MCU GCG IRX5 ZFP92 PRLR SFTA2 SHCBP1L PPARG SFTPB LMX1B KCNK15
Column: Table_2.xlsx-genes_from_100_cvs-CV22

Genes (136): PSMC3IP SFN BNC1 ZBTB7A SYT11 GPR27 KRT5 ASGR1 ICAM1 CDC42EP1 QKI DLX6 CTSB FBXO17 ZBED2 XBP1 STX18 KRT6B FEZ1 EPS8L3 CASR NPC2 GRHL3 KLK3 MSX1 SFTPB LAMP3 PPARG ZNF503 POU2F1 EFHD1 TRPS1 SLC45A3 PKP1 PROC SFTA2 NKX2-1 GPA33 LMX1B FOXL1 LRRC4B SERPINB3 ASRGL1 REEP2 MUC15 BRI3BP ARHGEF33 TRABD2A PRLR APOC2 PLA2G2F LCN12 ZFPM1 INS FFAR1 RDH11 LPCAT1 NAPSA TMEM140 ASGR2 GATA3 GALNT14 ZFP92 APOB KRT6A KCNK15 TFAP2A GJB5 BTBD16 TAF3 RASIP1 UPK2 GPM6B DAPK2 SLC3A1 CTRC VIL1 SHCBP1L STEAP2 SNCG F2 SMC1B ROS1 KLK2 PPP2R2B PRAC2 KLK4 SFTPA1 ADIRF SOX17 SLC28A1 DAB2 NOX1 WT1 PNLIPRP1 KLHL14 SERPINB4 CNDP2 AMBP HEPH GPR35 CTRB1 IRX5 MCU NKX3-1 CENPW TMPRSS2 VTN ARHGAP23 SLC22A2 CTRB2 ITIH1 DLX5 SERPINA10 TBC1D9 CACNG7 HOXD4 TSHR SLC35D4 COL6A5 APLP2 HOXB13 GATA6 CDX1 BCAM SLC16A4 GNL3L CELA2B SFTPA2 CDX2 KRT14 KRT7 HHEX CCDC198 CDH17 CTNND2
Column: Table_2.xlsx-genes_from_100_cvs-CV23

Genes (134): KLHL14 KRT6B CDX2 FBXO17 SLC45A3 LCN12 SYT11 PSMC3IP ASRGL1 XBP1 STX18 KRT5 SFTA2 EPS8L3 RASIP1 ZFP92 FFAR1 WT1 PRLR KRT14 SLC22A2 MUC15 EFHD1 NPC2 GPM6A ARHGAP23 BCAM ARHGEF33 INS GJB5 SLC3A1 CDH17 PKP1 GPR27 HOXB13 ADIRF CCDC198 LMX1B GATA6 TRPS1 VTN ASGR2 FOXL1 CASR CCNJL ROS1 AMBP TARP SFN SLC35D4 CTRB1 PRAME ZBED2 GPA33 VIL1 STEAP2 PKD2 HEPH CDX1 KRT6A GPM6B FEZ1 QKI TRABD2A LRRC4B MCU TAF3 APOB DAB2 F2 ZNF503 BRI3BP TSHR SERPINA10 SLC28A1 ASGR1 PRAC2 REEP2 KLK4 DLX6 GALNT14 HOXD4 GRHL3 GATA3 SFTPA1 POU2F1 KRT7 PPARG SERPINB4 UPK2 BNC1 PRSS3 SFTPB ITIH1 ICAM1 NAPSA CNDP2 ZBTB7A CTRB2 CTSB HHEX CUZD1 PLA2G2F SNCG KCNK15 TFAP2A APOC2 GPR35 GNL3L NKX2-1 TMEM140 ZFPM1 SMC1B PROC PPP2R2B LAMP3 SERPINB3 NOX1 CYSTM1 TMPRSS2 APLP2 DLX5 SOX17 KLK3 CHST4 DAPK2 KLK2 IRX5 NKX3-1 LPCAT1 CACNG7 SHCBP1L TBC1D9 XAGE1B
Column: Table_2.xlsx-genes_from_100_cvs-CV24

Genes (133): KLHL14 INS KRT7 HOXB13 NPC2 NAPSA UPK2 ZBED2 ZBTB7A ITIH1 TBC1D9 ROS1 APLP2 ARHGAP23 SERPINA10 FBXO17 REEP2 TSHR IRX5 XBP1 RASIP1 WT1 BRI3BP CENPW KRT6A SLC35D4 ASGR1 SOX17 SERPINB3 SLC3A1 PSMC3IP LCN12 ASRGL1 PROC LRRC4B EFHD1 POU2F1 KLK2 ZNF503 UPK1A SNCG TRPS1 KLK3 FEZ1 VTN CCNJL SFTA2 FOXL1 SERPINB4 CDX2 TAF3 KRT14 EPS8L3 APOB VIL1 CCDC198 SFTPB BCAM SHCBP1L FFAR1 PNLIPRP1 BNC1 TARP SFTPA1 ICAM1 NKX3-1 LMX1B PPP2R2B HEPH CTRB2 DAPK2 HOXD4 PRAC2 AMBP PRLR KCNK15 PPARG GPM6B GNL3L APOC2 STEAP2 SLC45A3 TMPRSS2 CTSB ADIRF GATA6 NKX2-1 PRSS3 RAI14 ZFPM1 F2 DAB2 MUC15 GJB5 CASR GPR35 TFAP2A GPM6A NBPF15 NFATC2 STX18 GPA33 GALNT14 CACNG7 PKP1 BAALC TRABD2A LAMP3 CTRB1 KLK4 CDH17 HHEX ZFP92 KRT5 DLX6 DLX5 SLC22A2 SFN GPR27 SMC1B MCU TMEM140 PLA2G2F NOX1 CUZD1 GATA3 CNDP2 ASGR2 LPCAT1 CDX1 PKD2 SYT11 SLC28A1
Column: Table_2.xlsx-genes_from_100_cvs-CV25

Genes (135): CTRB2 TBC1D9 DAB2 MCU GPM6B SFN NKX3-1 CDH17 SHCBP1L CTRB1 TBX5 WT1 LMX1B CDX1 NOX1 KRT6B SFTPB UPK2 RASIP1 REEP2 STEAP2 ZBTB7A TARP ITIH1 CENPW FEZ1 APOH VTN BCAM KRT14 ARHGAP23 RUBCNL NKX2-1 IRX5 PROC FOXL1 PLA2G2F ROS1 CDX2 LRRC4B KRT6A KLK2 SLC45A3 SMC1B HHEX EFHD1 APOC2 XBP1 TMEM140 INS SOX17 CCDC198 HOXD4 PRLR TMPRSS2 TRPV6 ASGR2 ASGR1 SLC28A1 CACNG7 NAPSA SYT11 SERPINA10 TFAP2A ICAM1 MSX1 SERPINB4 ASRGL1 GPA33 HEPH ZBED2 TAF3 KRT7 ARHGAP24 CASR KLHL14 FFAR1 PPP2R2B ADIRF GJB5 PPARG CCNJL SERPINB3 QKI SLC3A1 SLC35D4 APLP2 GATA3 ZNF503 UPK1A GNL3L NPC2 STX18 SLC22A2 GPR35 DLX6 LPCAT1 POU2F1 CTSB TRABD2A PNLIPRP1 CDKN2A ZFP92 MUC15 CTNND2 SFTPD GATA6 GRHL3 FBXO17 KCNK15 BRI3BP BNC1 F2 CNDP2 PRSS3 LAMP3 HOXB13 KLK4 PKP1 DAPK2 GALNT14 SFTA2 LCN12 TSHR GPR27 KLK3 KRT5 SNCG NFATC2 CUZD1 AMBP VIL1 ZFPM1 TRPS1 DLX5
Column: Table_2.xlsx-genes_from_100_cvs-CV26

Paper: PMC7419649 (part 1 of 4)
